Paper: PMC9787699
Source: Rummagene, which extracts columns of genes from supplementary tables. Genes are given as human symbols even where the study used another organism, and not in the table's order.

Column: v1.xml-Table_1-Nearest_Gene
Genes (23): ECHDC3, SPI1, CD2AP, MS4A6A, ADAMTS1, CASS4, CLU, NYAP1, ABCA7, PTK2B, WWOX, ADAM10, CR1, FERMT2, SLC24A4, ACE, APOE, IQCK, INPP5D, PICALM, BIN1, SORL1, EPHA1
